Paper: PMC7368273
Gene lists read by software from the paper's tables and supplementary files (Rummagene). Names were converted to human gene symbols, whatever the organism studied; row order is not kept.

Column: pnas.2002499117.sd01.xlsx-Table_S2-Unnamed_5
Genes (14): C5, TWF1, F8, F2, ARHGEF15, ACKR2, C2, C7, C12orf57, NDUFA2, F5, DIO2, UBA7, C4A

Column: pnas.2002499117.sd01.xlsx-Table_S4-Unnamed_1
Genes (148): RBM23, CROT, MTMR10, TRPT1, NSD3, GALT, KCTD10, CC2D2A, ZDHHC7, HDAC3, CTC1, MTFR1L, ZNF3, INF2, NAV2, NAA25, CLASP1, IL15, ECHDC2, LDAF1, GTPBP10, ARHGEF40, SPTAN1, HP1BP3, IP6K2, ING4, ENAH, PBRM1, N4BP2L2, PDE4D, SLC2A8, USP53, ISOC2, GDF9, NECAB3, PRELID2, TRERF1, KIF13A, CDKL3, TPM1, ITGA6, ITFG2, ALG9, MFAP4, INCENP, RASSF8, INVS, NUMA1, PPFIBP1, PALM, ABI1, PDLIM7, EEF1D, PDZD11, ADCK5, SREK1, TBC1D5, EIF3E, ULK3, FAM219A, SEC31A, RNPC3, STING1, AFDN, MIPOL1, NCOR2, CASP8, PSTK, FNIP2, CFAP44, IGSF3, BCL3, ZNF266, ELMO2, CRTC3, BTBD7, SPOCK1, TEAD1, RANBP17, DCLK2, DTX2, CFB, ZGPAT, NDUFV3, CLEC16A, RFESD, MST1, MBNL1, NUMB, AP4M1, PRKAG1, UTRN, MAP2K7, AKAP13, MBNL2, ZNF561, ARHGAP44, GORASP2, THBS3, SPAG9, RBBP6, LOXL3, BDP1, GTF3C1, SOS1, CPNE1, IQCH, EXOC1, ELP5, SLC75A1, FLNB, WASHC2A, MORN1, ETV1, FGFR1, WDR90, INTS9, FN1, FUZ, SYNE1, USF1, SAXO6, MTMR2, ZNF276, WDR31, TM7SF2, ZC3H11A, BTD, HSPD1, FHOD3, RUBCN, ZNF827, IRF1, NSMF, RABGAP1L, ST7L, FMNL3, GPRASP3, ALDOA, LSM14B, FNBP1, RCOR3, CLHC1, ANKS6, SOCS7, CHD6, GORASP1, SYT14

Column: pnas.2002499117.sd01.xlsx-Table_S5-Supplementary_Table_5_List_of_MBNL1_regulated_tumor_associated_alternative_splicing_events_MRTA-ASEs
Genes (13): CFAP44, NCOR2, RCOR3, INF2, MBNL1, MAP2K7, SPAG9, MBNL2, ST7L, KIF13A, THOC5, TRERF1, EXOC1

Column: pnas.2002499117.sd01.xlsx-Table_S5-Unnamed_7
Genes (25): ITGA6, SAXO6, KIF13A, MAP2K7, AFDN, EXOC1, RHOC, CFAP44, SYNE1, NDUFV3, MBNL1, TRERF1, PRELID2, NCOR2, NUMA1, AKAP13, PALM, PDP1, THOC5, INCENP, ARHGAP44, NUMB, MBNL2, SPAG9, RUBCN

Column: pnas.2002499117.sd01.xlsx-Table_S5-Unnamed_21
Genes (10): INCENP, MBNL1, NCOR2, NUMB, CASP8, AFDN, EXOC1, MBNL2, SPAG9, RCOR3

Column: pnas.2002499117.sd01.xlsx-Table_S5-Unnamed_28
Genes (13): CASP8, MBNL2, SAXO6, SPAG9, MBNL1, RUBCN, TRERF1, NUMB, NCOR2, ABI1, RCOR3, KIF13A, EXOC1

Column: pnas.2002499117.sd01.xlsx-Table_S5-Unnamed_35
Genes (12): NUMB, EXOC1, RUBCN, MBNL2, PALM, MBNL1, SPAG9, ARHGAP44, MAP2K7, THOC5, ITGA6, AFDN

Column: pnas.2002499117.sd01.xlsx-Table_S5-Unnamed_42
Genes (19): NUMA1, MAP2K7, RCOR3, CASP8, NCOR2, NAV2, THOC5, INCENP, SPAG9, EXOC1, AFDN, MBNL1, ARHGAP44, TEAD1, AKAP13, SAXO6, MBNL2, FMNL3, RUBCN

Column: pnas.2002499117.sd01.xlsx-Table_S5-Unnamed_49
Genes (11): NUMB, INCENP, NDUFV3, SEC31A, NUMA1, FGFR1, NCOR2, EXOC1, ISOC2, RHOC, SPAG9

Column: pnas.2002499117.sd01.xlsx-Table_S6-Unnamed_1
Genes (16): CC2D2A, DCLK2, FMNL3, PALM, LSM14B, MBNL1, MAP2K7, PDLIM7, IGSF3, NDUFV3, EXOC1, NUMA1, ITGA6, ZDHHC7, ABI1, SPTAN1

Column: pnas.2002499117.sd01.xlsx-Table_S7-Unnamed_1
Genes (12): MAP2K7, FMNL3, NUMB, THOC5, FGFR1, KIF13A, AFDN, EXOC1, RUBCN, NUMA1, AKAP13, PALM

Column: pnas.2002499117.sd01.xlsx-Table_S10-Spplementary_Table_S10_Primers_used_for_RT-PCR_and_q-RT-PCR
Genes (16): EXOC1, PROM1, POSTN, GAPDH, LGR5, AKAP13, NANOG, MBNL1, SOX2, NUMA1, NUMB, FMNL3, AFDN, SOX4, KIF13A, MAP2K7
